Paper: PMC12285138 (part 3 of 3)
Gene lists read by software from the paper's tables and supplementary files (Rummagene). Names were converted to human gene symbols, whatever the organism studied; row order is not kept.

Column: 13059_2025_3667_MOESM3_ESM.xlsx-Shared_response-Unnamed_2
Genes (16): CYFIP2, CHD9NB, CYGB, BAX, BLOC1S2, AEN, BTG2, C22orf23, ABCA12, ADAMTS7, ASTN2, CES2, ACTA2, BBC3, ACER2, CDKN1A

Column: 13059_2025_3667_MOESM3_ESM.xlsx-Shared_response-Unnamed_3
Genes (12): DDB2, FRMPD2, FLG, DRAM1, HES2, CYSRT1, FAS, GDF15, FDXR, INPP5D, INKA2, DNAI3

Column: 13059_2025_3667_MOESM3_ESM.xlsx-Shared_response-Unnamed_4
Genes (11): PLK3, MDM2, PTPRU, NINJ1, MICALL1, PRKX, PTCHD4, POLH, PHLDA3, PPM1D, MUC19

Column: 13059_2025_3667_MOESM3_ESM.xlsx-Shared_response-Unnamed_5
Genes (14): RPS27L, SESN2, RRM2B, SESN1, ZNF219, TIGAR, TP53INP1, TRIM22, ZNF79, TM7SF3, TNFSF9, TRIAP1, ZMAT3, TNFRSF10B

Column: 13059_2025_3667_MOESM3_ESM.xlsx-Shared_response-Unnamed_7
Genes (26): CARNS1, DCP1B, APOD, DSC3, ASCC3, BCL2L1, APOBEC3C, DGKA, DYNLT4, ATF3, ALOX5, ELAPOR1, CPA4, COL17A1, CEACAM1, ALDH3A1, CAVIN2, CALD1, APLP1, EDA2R, AHNAK2, EFNB1, DQX1, COL27A1, ABCA1, AOPEP

Column: 13059_2025_3667_MOESM3_ESM.xlsx-Shared_response-Unnamed_8
Genes (26): EPPK1, LAPTM5, GGT6, GLS2, LACC1, KANK3, FBXO22, ISCU, KRT15, KLHL30, F8, HSPA4L, IER5, HDAC9, KITLG, GAL3ST4, ID3, IKBIP, ITGAM, HHAT, LCAT, GRIN2C, GASK1B, GADD45A, FAXDC2, FOXJ1

Column: 13059_2025_3667_MOESM3_ESM.xlsx-Shared_response-Unnamed_9
Genes (26): NECTIN4, LYNX1, RNF144B, LRP1, PLTP, RHOD, PLXNB3, PLXNA2, MSX2, PGPEP1, MCC, PLK2, PADI3, PRDM1, RGCC, LY6D, NATD1, PLCD3, OSBPL3, PSTPIP2, PIDD1, LCE1E, PGF, PROCR, PTP4A1, NTPCR

Column: 13059_2025_3667_MOESM3_ESM.xlsx-Shared_response-Unnamed_10
Genes (29): SERPINF1, SEMA3B, XDH, ZFPM1, XPC, TMEM40, SUGCT, ZNF488, STEAP3, RRAD, SLC12A4, ZNF337, SERPINE2, TRANK1, SULF2, TP53I3, SPATA18, TAP1, ZNF423, SYTL1, SRGAP3, TNFRSF10C, SLC44A5, ZNF185, VWCE, TNFSF15, TNFRSF10D, SMIM10L2A, TNFRSF14

Column: 13059_2025_3667_MOESM3_ESM.xlsx-Shared_response-Unnamed_15
Genes (23): CCDC150, AURKA, ASPM, BIRC5, CDKN2C, CDC20, ASF1B, CDC25C, CDCA3, BUB1B, CCNB1, ARHGEF39, CDK1, CCNA2, ANLN, ARHGAP11A, C1QL1, CDCA8, CCNB2, BUB1, CDCA2, AURKB, CDCA5

Column: 13059_2025_3667_MOESM3_ESM.xlsx-Shared_response-Unnamed_16
Genes (23): DEPDC1B, CEP55, E2F2, DLGAP5, EBP, CDT1, CPAP, CIT, CENPM, CENPE, CENPK, ERCC6L, CKS1B, CENPF, CKAP2L, E2F1, DEPDC1, CEP128, DSN1, DSCC1, CENPA, CENPU, CDKN3

Column: 13059_2025_3667_MOESM3_ESM.xlsx-Shared_response-Unnamed_17
Genes (23): SACK1D, HMMR, KIF2C, H2AX, KIF4A, IFITM1, MYBL2, HMGB2, NCAPH, NEK2, KIFC1, KIF22, KIF14, KIF11, GTSE1, HJURP, FOXM1, KIF20A, KIF18B, IQGAP3, MAD2L1, GAS2L3, NEIL3

Column: 13059_2025_3667_MOESM3_ESM.xlsx-Shared_response-Unnamed_18
Genes (23): NUF2, POC1A, SGO2, PTTG1, ZGRF1, PRR11, PCLAF, PIF1, ORC1, PBK, SPAG5, ZNF367, SPC24, SHCBP1, PHF19, PLK1, TOP2A, PARPBP, TROAP, PLK4, PIMREG, RAD51AP1, TTK

Column: 13059_2025_3667_MOESM3_ESM.xlsx-Shared_response-Unnamed_22
Genes (864): DNAJC1, SFN, BTBD10, KCNMA1, CCNY, CPEB2, BAX, VPS37D, PAPLN, SERPINB5, PRDM1, SFPQ, CST7, ADA, PDE4D, LSP1, LDLRAD4, SERTAD1, GPR68, NTM, C1QTNF12, RRS1, KCNQ5, SPTBN4, BNC2, KLF3, EPS8L2, BHLHE41, TNFRSF10A, SLC1A2, RHBDF1, CES2, CERS6, BRMS1L, KCMF1, TNFSF4, PRR11, AJUBA, LDB2, PAK6, CRPPA, CTF1, METTL4, PRKCE, FAM171B, TRIM67, NKAIN4, GDNF, EFNA5, ETV4, FADS1, FCHO2, SETX, SLC35G2, BDH1, NGF, SLC9A1, SLC40A1, TENM4, MARF1, PDE2A, WHRN, HOATZ, NCOA2, PPP2R3A, SH3RF3, NOPCHAP1, FAS, NF2, MR1, NFATC2, NLRP1, DDR1, F5, CCDC183, PDLIM2, PDLIM1, GAD1, AMTN, LRRC49, RXRA, DTL, GATC, EPHA5, MECOM, NECTIN4, CHST14, CROT, TRIM26, STX6, RBM38, PPP1R3C, TUBB, NDST1, DAB2, SRSF8, GLTP, ANXA1, PSMB9, IP6K2, ZMAT3, TYSND1, RFX7, MAD2L2, DCAF17, SYNDIG1, ATP2B2, LCE1E, NAV1, SNX2, TRUB1, NPR3, MB, PCDHGB3, FAM13C, GPC1, SLC33A1, IGFL2, IER3, TSPAN11, TSC22D3, CYRIA, JAZF1, H2AC25, ANK1, DERA, DCP1B, UBASH3B, CDH8, CFLAR, DLG1, SORL1, NCEH1, MAP3K5, ADAT2, RRAD, PAPOLA, MXRA8, PLCXD2, PCDHGA7, EPHA4, TAFA2, IER5, SYT1, LRCH1, SYNPO, ANG, IGFBP7, PRKG1, SYTL2, S100A2, RNASE7, EPN3, MAP3K1, CD82, SLC7A5, NATD1, CLCN2, RGS5, ITPKB, CDK6, AGAP1, SLC44A3, EED, SMG8, CSF1, PCDHGB5, FUCA1, TBX18, TP53, SACK1D, TSPAN10, KIAA0513, XPC, CDC42EP3, IP6K3, SDHAF3, E2F7, CMBL, ZNF79, MDM4, KIF18A, CCNG1, SPRED2, DDIT3, CLDN1, STEAP3, ANXA4, BCL11B, ELFN2, MT2A, NR4A2, TSEN2, ZNF37A, TMEM64, PCBP3, TRIM38, ASAP2, BBS7, RNF144B, ZNF491, GALE, CIAO2B, INPP1, CHAC1, CEMIP, MCC, PCSK5, LAMC3, SPRY1, H2AC11, PTP4A1, BHLHE40, MSX2, VANGL2, UTRN, ANK3, CLBA1, PLK2, ZNF441, TEPSIN, GAL3ST4, UCK2, CHRM2, LRP10, IWS1, DDIT4, NUAK2, VCF1, KRT15, SLC7A8, CCDC57, PRKAB1, LMCD1, GDF15, SLC7A11, ARRDC1, TUBGCP3, H2AJ, RPS19, TIMELESS, IGDCC3, LBX2, COL7A1, TMEM168, TMEM253, NUF2, EDA2R, ESYT2, WNT3, SACK1H, CLCA2, TONSL, ZFHX3, ARHGEF3, RAB29, NDC80, PRKX, PCDHGB1, ARHGAP30, PRICKLE2, CA12, TOB1, SLC12A4, DYRK3, IGFBP3, KLHDC7A, CASZ1, GPR39, ZNF337, SLC20A1, GAREM2, ZNF385A, SEMA3F, ANKRD65, IVNS1ABP, IL21R, CABYR, IL33, PTK7, ADAMTS5, TAF7L, CCDC90B, LPP, ACTG1, RDH10, KMT2E, CAVIN2, PLCB4, CELF2, TNFRSF10C, CDIP1, HYAL3, INHBA, AK1, MYH16, NOS1, LITAF, GSDME, STK32B, CERS5, PPRC1, FLRT2, MX1, POU2AF1, EXO5, CAPN2, TMEM40, AQP3, SLC25A45, LIMK2, BDKRB2, RBPMS, SP110, ZNHIT2, CAMK2G, TMEM131, LIF, PRICKLE1, SESN2, ELFN1, ANKRD11, RAP2B, RASSF3, RFX3, TSPAN5, TAF3, SDC1, LRRC56, SULF2, E2F8, CLIC6, DRAP1, PPP4R3C, NOTCH1, ATP2B4, SYTL1, H2BC5, CTNNBIP1, SASH1, PHLDB2, RHOD, TSLIG3A, TNS1, ITGA2, CAMSAP1, TP53I3, KDM4B, DRC10, RRM2B, GOLPH3L, LAPTM5, REV3L, WNT4, MN1, KCTD1, ARHGAP22, CNTNAP2, FGF2, SPATA18, AMN1, IGDCC4, FAXDC2, CMIP, PITPNC1, KPNA1, CDH11, GLI1, ZNF750, RFWD3, TNFRSF10D, PLEKHF1, PPARGC1B, MCHR1, POU3F2, SEMA3B, ANKK1, PCDHGA4, ICAM4, PCDHGB2, FDXR, STOX2, ABTB3, PROM2, AHNAK2, EIF2B3, MVP, APPBP2, PARD6B, SLC16A10, RPS6KA1, ATXN3, GALR2, TOM1L2, ENC1, TP53INP1, MRPL39, TOX, RHOC, ACER2, KCNN4, ID3, TRIO, GRAMD2A, DDAH1, LRPAP1, PPFIBP1, LDLR, PPP1R14C, CD14, NHERF1, AK3, AP4E1, TRIML2, TNFAIP8, SLC1A1, PALLD, PEX39, KIF5C, DDB2, CCDC163, CCBE1, DEPTOR, BORCS8, PTGS2, PTPN12, BBC3, KRT8, GRHL3, PRKCD, RALGDS, CKAP5, NLRX1, NTN4, MARCHF2, LGALS7, KLHL12, CCM2, HSPA4L, AGBL5, PHLDA3, FRMPD2, PMAIP1, DNAI3, SUSD6, SLC30A1, IMPA2, DRD2, PALM2AKAP2, SLC52A1, IL10RB, TNFRSF10B, NTPCR, CHST6, LMO1, SERPINE1, MGRN1, PLXNA2, GBX2, CGRRF1, CCDC77, PADI4, STRADA, KIAA1217, RNF185, MAST4, C10orf88, GRIK2, HAAO, SYK, ZNF561, HMOX1, ALOX5, APOBEC3H, BTG2, ZNF837, ZBTB20, APOBEC3C, AKAP8L, TM7SF3, PLLP, SMPD3, MDM2, IZUMO1R, HERC5, FAXC, RGS20, HMOX2, PSMD3, P3H2, GPR87, PCNP, IFFO2, CSNK1G1, DOK6, TRIAP1, GNAI1, MMP2, NOS1AP, DYNLT4, FHL2, ANGPT4, PLPP3, CDIN1, MBD2, RORA, GCC2, SLC10A7, ARSL, ARSJ, IGFBP5, MDC1, HACD1, TMEM63C, PIDD1, GPR173, EPHA2, PPM1D, NYNRIN, HSD17B4, TMT1A, CEP170B, CXXC5, PLD1, TGIF1, IGF2BP2, RNF19B, SLC46A1, ZC3HAV1, SCN2A, TIGD1, TRPV4, TAP1, ZFPM1, MUC2, CD86, MAP2K3, CBX3, PCDHGA6, LY6G5B, TUT4, ADCY4, TSGA10, MMACHC, PDXK, ACTN1, TGFBRAP1, MFAP3L, MAD2L1, FMN1, ATG4A, AMDHD2, RPS6KA2, TPD52, ACTA2, PCDHGB7, CHN2, MICALL2, DPF3, UBTF, SLC20A2, SCN4B, ZFP36L1, GINS1, FGF1, RTN4RL1, SLC8A1, TEP1, ITGA6, WSCD2, CDC50A, CISD2, GADD45A, TEX14, CCN1, BFSP1, NEGR1, DNAJC13, TRIB1, PLXNB1, CAV1, TBC1D8, BBS2, DUSP14, HRCT1, CSTA, CEP85L, DLEU7, COBLL1, CALD1, TLR6, FOXO1, KCNE4, H4C2, INAFM2, DOCK8, PARD6G, HGFAC, SDC4, TMEM52, NMT2, SLC4A11, HOXA1, GPX1, FRS2, APBB2, KLHL29, H1-2, CPEB4, SMAD7, PSTPIP2, TSHZ1, LPCAT3, PASK, MLLT11, LY6D, PODXL, MAMDC4, SYNJ2, EXT1, LMNA, PCDHGC3, TUFT1, SDK2, BICC1, IL12A, MIMS2, PCDHGA2, GOLGB1, DMTN, SPATS2L, PORCN, ABCA12, LRATD2, BTBD19, ACBD4, TLR3, CEL, SLC2A12, CLUL1, ATAD2, ATF3, MACF1, ETV7, PTPRB, CGB7, TRIM5, NINJ1, MICAL2, HHEX, GPATCH11, AKAP6, MBOAT1, ACTN4, LURAP1L, PCNA, HIF1A, GGT6, ATOSA, KRABD3, SRSF2, TEAD3, BCL2L11, RBM14, TINF2, F2R, KCNJ12, ZMIZ1, JUND, PTPRE, ZFP36, TRAF5, MAP2K6, TRIM35, DHRS3, DNM3, KMT5B, FAM169A, KRT79, BLCAP, TAB2, CELA3B, AUTS2, DGKA, VWCE, PANK1, ADRA1D, MYH7B, MARCHF8, RIPOR2, KRT3, TMBIM1, TGS1, PLTP, BCL2L1, BACH2, PTAFR, DSE, TFAP2A, FAF1, FBXO22, FOXN3, SH3PXD2B, FADS3, ARL4C, RAB33B, RCAN1, ASCC3, NFIB, LSM3, TRPM1, NAV2, FRMD6, CFAP92, PLK3, SORCS2, ABTB2, UFM1, FANK1, FLNB, KCNK6, TMEM243, SNTB1, PCDH7, MAD1L1, POU3F1, NHLH2, FOSL1, GALNT11, RHOH, RAD23A, DHRS2, LYRM1, SLC39A14, HPS4, WNT7B, ITGA3, PDIK1L, MAML2, ZFP90, ALDH1A3, FBXW7, TMEM8B, LINGO1, BNIP1, UNC5B, CYP26B1, TMEM68, TMEM217, PMEPA1, NODAL, SEPTIN9, COL4A5, FZD5, APAF1, FOXL2NB, ZNF618, PAK4, RFC3, CRYAB, FXYD2, SRSF5, MGST2, KCNN3, DCLRE1B, TBCEL, ASTN2, ZNF423, CDH10, AKR1B15, TANC1, MON2, KREMEN2, NQO1, EFNB1, NUP62, RHBDL1, BLOC1S2, CCDC51, PTPRR, PGAP1, REEP2, PDE4C, AEN, AMZ2, MRPL49, RARB, RBM18, BRIP1, SLC35E4, PLXNB2, RASSF5, RASSF10, JMJD7, IFI16, TUSC1, FLYWCH1, ESRP1, STX16, TOR3A, KITLG, HDAC10, DIP2C, RPS27L, GLS2, ACBD6, RRM2, LMNB1, DMD, IFT38, POLR1G, COL27A1, KIF21A, ADRB2, PLS1, RCBTB1, KCNK13, PLAT, FKBP5, PGF, SLC19A1, WNT11, LRATD1, ISG15, ORAI3, TRIM2, TIGAR, MAPK12, VCAN, BORCS7, TRIM55, INSYN2B, ZIC2, CDKN1A, UQCC1, COQ8A, GNA14, TRAF4, CDC42BPG, RGMA, WWC1, PTEN, MOB3A, CALN1, SESN1, DUSP6, TMC7, AXL, C14orf180, GPHN, POLR3G, SKA3, SMAD3, NRCAM, DTX4, PCDHGA1, SCHIP1, GLI2, SYT8, ACYP2, INSYN2A, ADGRB2, SLC1A5, LGR4

Column: 13059_2025_3667_MOESM3_ESM.xlsx-Shared_response-Unnamed_24
Genes (65): TRIAP1, C2orf69, ZMAT3, SESN1, PLK2, TIGAR, CACYBP, CCNA2, CDC25B, NINJ1, CDC20, BLOC1S2, BUB1, RHNO1, KNL1, RRM2B, SPDL1, TP53INP1, BTG2, POLH, ASF1B, TICRR, AURKA, TNFRSF10B, BAX, AURKB, CCDC18, MDM2, ARHGAP11A, CMSS1, TP53I3, FAS, PLK3, BIRC5, GDF15, ANP32E, PSTPIP2, ADSS2, GADD45A, ARHGAP11B, ARL13B, AEN, DDIAS, XPC, ASPM, GPR87, CCDC34, BUB1B, ARHGEF39, ARL6IP1, CDKN1A, SULF2, CCDC150, ATAD2, BORA, ANLN, CCNB2, CBX3, CCNB1, PPM1D, CDC25A, SUSD6, DDB2, RPS27L, PGF

Column: 13059_2025_3667_MOESM3_ESM.xlsx-Shared_response-Unnamed_25
Genes (65): CKAP2L, DEPDC1, CEP55, CENPN, CHEK2, CDC7, CEP152, CYFIP2, DEPDC1B, TRIM22, CKS2, FBXO22, SLC12A4, CTDSPL2, CMBL, PHLDA3, CDCA3, FBXW7, CENPM, DYRK3, CDCA5, DCLRE1B, KITLG, TRAF4, CSE1L, DRAM1, CKS1B, CSTF1, CDCA2, CIT, ANKRA2, DCK, DDX10, INKA2, EPHA2, DBF4B, FAM13C, GASK1B, CKAP5, CDC25C, SERPINB5, ATF3, NADSYN1, CES2, DARS2, LIF, CDK1, CCNG1, SERTAD1, CENPO, CDK2, CCDC90B, CENPL, ISCU, ABCA12, CENPF, HSPA4L, DCAF16, CENPA, EDA2R, CDKN3, FDXR, CDCA8, BBC3, CENPE

Column: 13059_2025_3667_MOESM3_ESM.xlsx-Shared_response-Unnamed_26
Genes (62): PRKAB1, APOBEC3C, SACK1D, HNRNPUL1, H2AX, TLR3, H2AC17, SESN2, ZNF79, HNRNPA2B1, CPE, DNAI3, DCP1B, CSF1, EXOSC8, HMMR, HAUS8, ACER2, CD82, ANXA4, PIMREG, PADI4, CDIP1, H2BC9, H3C3, ASTN2, FOXM1, PTP4A1, H2AC21, ZNF561, FBXO5, HNRNPA0, IER5, DLGAP5, EXOSC9, H2AC8, GTSE1, ASCC3, H4C3, ESCO2, H2BC14, TMEM68, TGFA, FOSL1, HASPIN, FANCB, ESPL1, ORAI3, GAS2L3, ENC1, H3C4, H2BC15, H2AZ1, TM7SF3, SPATA18, SLC30A1, H2AC20, HJURP, NTPCR, FUCA1, PANK1, HMGB2

Column: 13059_2025_3667_MOESM3_ESM.xlsx-Shared_response-Unnamed_27
Genes (65): RABGGTA, IFT80, CERS5, MAST4, KIF18A, MCM8, ZNF219, LIN54, KIF2C, METTL13, KIF20A, IKBIP, DUSP14, METTL4, ALOX5, LAPTM5, CEP295, EDN2, MIMS2, GPX1, MIS18BP1, ING1, PMAIP1, LIN9, GRHL3, RRAD, INCENP, KIF15, LRRC49, PLCL2, KIFC1, GLS2, ACTA2, NOTCH1, LMNB1, MELK, IGDCC4, MAD2L1, MKI67, KIF4A, EPS8L2, KIF11, LSM5, KIF22, RAP2B, MCM5, IQGAP3, ARHGEF3, ZNF337, PRDM1, KIF23, ING3, KIF20B, DHRS3, MASTL, MICALL1, KIF24, MDC1, DDR1, E2F7, MCM7, KPNB1, KIF14, HHAT, PGPEP1

Column: 13059_2025_3667_MOESM3_ESM.xlsx-Shared_response-Unnamed_28
Genes (64): KRT15, NET1, DDIT4, POLQ, NCAPD2, PCNA, NUP107, PRC1, DGKA, MTF2, APOBEC3H, BLCAP, PLK1, TNFAIP8, POC5, TNFRSF10D, OIP5, NUF2, NCAPH, RAD51C, POLD1, POP7, PRIM2, GNAI1, SAC3D1, APAF1, PTTG1, PRR11, COL7A1, ITGA3, RAD18, PLK4, CYRIA, NCAPG2, MND1, BCL2L1, RNF19B, SYTL1, VWCE, RAD21, NUP35, ACYP2, PCNT, NUSAP1, BCL6, LRATD2, SERPINE1, INPP1, PRPF38A, NUP205, CPEB4, MYBL2, NDC80, ORC1, NEIL3, TSKU, TSPAN11, NASP, PPIH, TNFRSF10A, CSNK1G1, NCAPG, RACGAP1, NCAPD3

Column: 13059_2025_3667_MOESM3_ESM.xlsx-Shared_response-Unnamed_29
Genes (65): CYP4F3, NECTIN4, RBM15, MCC, UBE2C, CROT, SNRPA, CEL, RNASEH2A, PML, PARD6G, DAPK1, SLC25A40, LIMK2, RNASE7, SPC25, SGO2, SHCBP1, SUZ12, TRIML2, RTKN2, NDC1, TRAIP, SCLT1, PTPRE, TNFRSF10C, BTG1, SMC4, SP4, YEATS4, SFN, ZNF367, VCAN, COQ8A, UNG, TCERG1, ALDH1A3, SMC2, RBMX, SGO1, TPX2, USP1, CLP1, NUPR1, CLCA2, UBE2S, RETSAT, TROAP, TTK, CLDN1, REEP4, PHPT1, LCE1E, BBS2, AK3, PIDD1, SASS6, LRP1, RIF1, RANGAP1, TMPO, STIL, RAD54L, SPAG5, REV3L

Column: 13059_2025_3667_MOESM3_ESM.xlsx-Shared_response-Unnamed_30
Genes (30): MYO6, RGMA, RGS16, PTPRU, NEFL, EPN3, RNF144B, FHL2, PRKAB2, MLF2, S100A2, PRKX, PLXNB2, HES2, PDE4C, NKAIN4, SCN2A, LMNA, PLEKHF1, PLTP, PLXNB1, PLCXD2, KLHDC7A, PCLO, PRODH, RND3, FBXO32, KCNN4, PGAP1, MR1

Column: 13059_2025_3667_MOESM3_ESM.xlsx-Shared_response-Unnamed_31
Genes (29): GCC2, DUSP11, ARC, STX6, TRIM38, AMOTL1, METTL8, SLC44A5, STK17A, SLC4A11, PPP1R3C, SLC9A1, SLC25A45, ABHD4, TRIM5, ABTB2, SEMA3B, STAT3, SCN4B, CDH8, AKAP9, AIFM2, ADGRG1, CCDC51, TRIM32, TP73, SCRIB, AMZ2, STEAP3

Column: 13059_2025_3667_MOESM3_ESM.xlsx-Shared_response-Unnamed_32
Genes (30): CCNK, ARVCF, DUSP7, TSLIG3C, DUSP5, EML2, CFLAR, NDUFAF8, CAPN2, COBLL1, BORCS7, INSYN2A, BTBD10, ETV7, CPEB2, DNAJB2, CGB7, BTG3, EBI3, CATSPERG, CAV1, CHST14, BMP7, CPSF4, BHLHE40, DOCK8, ENPP2, EI24, CASP6, EFNB1

Column: 13059_2025_3667_MOESM3_ESM.xlsx-Shared_response-Unnamed_33
Genes (30): NHLH2, ISYNA1, KSR1, NYNRIN, KRT8, MKNK2, HRAS, MYOF, FCHSD2, NLRP1, MON2, LPXN, ICOSLG, MFAP3L, FLRT2, P3H2, FCHO2, MRPL49, NFKBIA, GBE1, GPC1, LACC1, MYLK, MYBPHL, LRPAP1, IGFBP7, HES1, IL1B, HSD17B3, JAG1

Column: 13059_2025_3667_MOESM3_ESM.xlsx-Shared_response-Unnamed_34
Genes (29): RALGDS, PTAFR, TET2, TMEM63B, POU3F1, PAQR7, SCN3B, CAVIN2, SMAD3, RGL1, SCIN, PPP4R3A, PPM1J, SDC4, TCAIM, SOCS4, TEP1, TEX9, PANK2, RHOC, RGS20, RBM38, PLLP, PPFIBP1, PCBP4, SNX2, TAB3, PERP, RPS19

Column: 13059_2025_3667_MOESM3_ESM.xlsx-Shared_response-Unnamed_35
Genes (13): ZNF488, UNC5B, ZNF195, TP53I11, TRIP6, TP53, YPEL3, TMEM8B, TSGA10, TRAK1, UQCC1, VDR, ZNF385A

Column: 13059_2025_3667_MOESM3_ESM.xlsx-HT-29_SMAD4_correction-Infection_of_HT-29_cancer_line_with_SMAD4-Q311_-correcting_lentivirus_all_differentially_expressed_genes_p_0_05_fc_2
Genes (9): UNC5B, CLIC3, ID3, SMAD4, ST3GAL5, TBX3, RASL11A, CDKN1A, ID1

Column: 13059_2025_3667_MOESM3_ESM.xlsx-HT-29_SMAD4_correction-Unnamed_4
Genes (82): UPK3B, SLCO2B1, NHERF4, MSLN, IGFL2, CTSE, CLEC3A, MYO1A, VSIR, ST3GAL5, GPA33, AKR1B10, ID3, SP6, ID2, SULT2B1, CYP24A1, CCDC9B, ABCG2, PAQR8, KRT13, UNC5B, HR, IVL, PSCA, LRRC66, ID1, CARNS1, ADH1C, ACP3, TMEM37, CAPN9, CYP4F3, CDH17, EMP1, REN, TLCD2, CCDC68, MOGAT2, CDKN1A, CYP4F12, MUC5B, MMP28, CDX2, GPRIN2, FABP1, GPER1, PLA2G4F, TBX3, ESPN, SYNPO, CDHR5, KAZALD1, DGKA, REG4, LOXL4, ACOT11, MUC5AC, GRHL3, ADH6, HEPH, DISP2, SMAD4, UST, MAFB, SYTL5, RASL11A, FRMD3, EPB41L1, MALL, CHRD, CDX1, SLC11A2, TRIM31, HPGD, PHGR1, ACER2, KLF4, SLC23A3, CLIC3, PTPRS, SMIM5

Column: 13059_2025_3667_MOESM3_ESM.xlsx-HT-29_SMAD4_correction-Unnamed_5
Genes (14): AKAP12, MEX3B, CRISPLD2, MRAS, SLC12A2, ZNF618, NEFM, ASPNAT, LRRN4, PDZRN3, ASCL2, SLC28A3, HEPACAM2, GPC4

Column: 13059_2025_3667_MOESM4_ESM.xlsx-ESO51_vs_R273H_UP-Unnamed_5; 13059_2025_3667_MOESM4_ESM.xlsx-ESO51_vs_R273H_UP-Unnamed_6; 13059_2025_3667_MOESM4_ESM.xlsx-ESO51_vs_R273H_UP-Unnamed_7
Genes (61): RRAD, ANK1, INPP5D, PTCHD4, GAS6, ACTA2, ACER2, SMIM10L2A, ALDH3A1, EDN2, STEAP3, GDF15, DDB2, SLC52A1, PHLDA3, ZSCAN4, TNFRSF10C, LYNX1, IGFL2, AEN, CHD9NB, SYTL1, FAT1, SESN1, TENT5A, PLK2, ZNF219, FAS, TTN, TNFSF15, MUC2, TP53I3, RPS27L, RRM2B, TIGAR, TRIM22, FDXR, MDM2, CDKN1A, LY6D, PSTPIP2, TRIAP1, PLK3, TP53INP1, APOBEC3C, ANXA13, KLHDC7A, TM7SF3, CYSRT1, PRDM1, PCNX2, SPATA18, TNFSF9, ZMAT3, DRAM1, STOM, BTG2, KANK3, BAX, BBC3, IFI44L

Column: 13059_2025_3667_MOESM4_ESM.xlsx-ESO51_vs_R273H_DOWN-Unnamed_5; 13059_2025_3667_MOESM4_ESM.xlsx-ESO51_vs_R273H_DOWN-Unnamed_6; 13059_2025_3667_MOESM4_ESM.xlsx-ESO51_vs_R273H_DOWN-Unnamed_7
Genes (180): UHRF1, VRK1, KIF23, EME1, NAV2, SUV39H1, ZNF185, KIF4A, SAPCD2, RACGAP1, WDR76, PASK, CEP128, ARHGAP11A, PIMREG, PSMC3IP, XRCC2, RAD51AP1, CPAP, GTSE1, CDCA2, STIL, KIF2C, ESCO2, DSCC1, ERCC6L, BIRC5, SPAG5, UBE2C, CHAF1B, IQGAP3, RAD51, CIT, EMP2, CDCA5, H2AX, DHFR, WDHD1, KIF15, CDT1, TACC3, MASTL, SLF1, SGO1, CENPK, ZNF367, BUB1, EXO1, SKA3, SGO2, SCARA3, FEN1, MELK, NDC80, RFC3, WDR62, ASF1B, CCNE2, DDIAS, AURKB, DLGAP5, GINS2, TOP2A, ESPL1, RBL1, RECQL4, CHAF1A, CDC6, ZWINT, HROB, NEK2, BLM, MKI67, HMGB2, CDK1, RRM2, PBK, BUB1B, PLK1, POLQ, TCF19, CENPH, KIFC1, MXD3, C21orf58, FAM111B, CKAP2L, GINS4, FBXO5, MTFR2, CEP55, CENPE, NEIL3, CCDC77, HJURP, HASPIN, SHCBP1, SKA1, CENPA, NCAPH, FBXO43, MCM4, HMMR, FANCD2, BRCA1, GINS1, MCM6, TROAP, FANCA, LMNB1, NCAPG, CDC20, AURKA, MCM5, ATAD5, CDCA8, FANCI, ORC1, SPC25, AUNIP, MAD2L1, PRR11, DTL, SACK1D, KIF18B, MCM7, KIF20B, CENPI, MCM3, DEPDC1, PKMYT1, MYBL2, TTK, ZGRF1, ANLN, NEMP1, DIAPH3, CDCA4, ATAD2, CDC45, KIF11, CCNB1, CCNB2, PLK4, TPX2, ORC6, CENPU, PIF1, FOXM1, ASPM, CDC25C, MCM2, CD79A, CIP2A, CENPM, TRIP13, HELLS, NCAPG2, NUF2, TRAIP, E2F2, KIF20A, POLA1, KIF14, CENPF, CCNA2, CDC25A, MYBL1, CLSPN, RUMY2, RAD54L, MCM10, BRME1, NCAPD3, CDCA3, KNL1, SPC24, PRIM1, E2F1, PSRC1

Column: 13059_2025_3667_MOESM4_ESM.xlsx-ESO51_vs_R273H_DOWN-Unnamed_9
Genes (11): GINS4, NAV2, BRME1, CDCA4, PASK, MYBL1, CCDC77, UBE2C, EMP2, CD79A, ZNF185

Column: 13059_2025_3667_MOESM4_ESM.xlsx-ESO51_DE_genes-Unnamed_1
Genes (16): ACTA2, BTG2, APOBEC3C, EDN2, BAX, ACER2, ALDH3A1, AEN, BBC3, CHD9NB, ANXA13, DDB2, CYSRT1, CDKN1A, ANK1, DRAM1

Column: 13059_2025_3667_MOESM4_ESM.xlsx-ESO51_DE_genes-Unnamed_2
Genes (11): GAS6, IFI44L, FAS, IGFL2, INPP5D, FDXR, FAT1, LY6D, KLHDC7A, KANK3, GDF15

Column: 13059_2025_3667_MOESM4_ESM.xlsx-ESO51_DE_genes-Unnamed_3
Genes (17): PTCHD4, RRM2B, SPATA18, PHLDA3, LYNX1, PLK2, RPS27L, RRAD, PLK3, PRDM1, PSTPIP2, SLC52A1, SESN1, PCNX2, MDM2, SMIM10L2A, MUC2

Column: 13059_2025_3667_MOESM4_ESM.xlsx-ESO51_DE_genes-Unnamed_4
Genes (17): TM7SF3, TTN, TP53INP1, STEAP3, TP53I3, SYTL1, TNFSF9, TENT5A, TRIAP1, TNFSF15, TIGAR, ZNF219, STOM, ZSCAN4, ZMAT3, TNFRSF10C, TRIM22

Column: 13059_2025_3667_MOESM4_ESM.xlsx-ESO51_DE_genes-Unnamed_6
Genes (31): CDCA2, AURKA, ASF1B, BRCA1, BUB1B, C21orf58, CCNA2, BIRC5, CDCA5, ASPM, BLM, AURKB, AUNIP, CCNE2, CCNB1, ATAD5, CCNB2, CCDC77, ATAD2, CDC25C, CD79A, ARHGAP11A, CDCA3, CDC45, BUB1, CDC6, ANLN, CDCA4, CDC25A, BRME1, CDC20

Column: 13059_2025_3667_MOESM4_ESM.xlsx-ESO51_DE_genes-Unnamed_7
Genes (30): CHAF1A, CENPI, CDT1, CENPM, CENPA, DDIAS, EME1, DLGAP5, CIP2A, CEP55, DEPDC1, CDCA8, CENPH, CENPU, CLSPN, CPAP, DSCC1, E2F1, CDK1, CKAP2L, E2F2, DIAPH3, DTL, CEP128, CIT, CENPE, CHAF1B, DHFR, CENPK, CENPF

Column: 13059_2025_3667_MOESM4_ESM.xlsx-ESO51_DE_genes-Unnamed_8
Genes (31): FANCI, EXO1, FAM111B, GINS4, H2AX, FANCD2, GINS2, EMP2, GTSE1, FBXO43, FBXO5, HJURP, ERCC6L, HMGB2, SACK1D, FANCA, HMMR, HELLS, ESPL1, RUMY2, KIF11, KIF18B, KIF15, GINS1, ESCO2, HASPIN, KIF14, FEN1, HROB, IQGAP3, FOXM1

Column: 13059_2025_3667_MOESM4_ESM.xlsx-ESO51_DE_genes-Unnamed_9
Genes (29): MCM10, MCM6, KIFC1, MYBL1, MCM3, MCM4, MCM5, MELK, MTFR2, MCM2, MASTL, MYBL2, NCAPD3, KIF2C, NCAPH, LMNB1, NCAPG2, NCAPG, NAV2, KIF4A, NDC80, KIF20B, MAD2L1, KIF23, MKI67, MXD3, MCM7, KIF20A, KNL1

Column: 13059_2025_3667_MOESM4_ESM.xlsx-ESO51_DE_genes-Unnamed_10
Genes (29): PLK4, RAD51, NEIL3, PRR11, PLK1, ORC1, RFC3, PSRC1, POLA1, SAPCD2, SCARA3, RBL1, PASK, PRIM1, PSMC3IP, RAD51AP1, PIMREG, RECQL4, NEMP1, PKMYT1, PBK, NEK2, ORC6, POLQ, RACGAP1, PIF1, RAD54L, RRM2, NUF2

Column: 13059_2025_3667_MOESM4_ESM.xlsx-ESO51_DE_genes-Unnamed_11
Genes (30): SLF1, SGO2, UHRF1, SUV39H1, SHCBP1, SPC24, XRCC2, TCF19, ZNF185, WDR62, TOP2A, TRIP13, SGO1, TACC3, UBE2C, TROAP, ZGRF1, WDR76, TRAIP, SKA3, SPAG5, VRK1, STIL, ZNF367, WDHD1, SPC25, TTK, SKA1, ZWINT, TPX2
